Gene lists read by software from the paper's tables and supplementary files (Rummagene). Names were converted to human gene symbols, whatever the organism studied; row order is not kept.

Genes (6): CLIC1, GPANK1, PRB3, C6orf47, BAG6, MSH5
Column: 41598_2026_Article_37581.nxml-Table_2-Mix_ID

Paper: PMC12901033
